Paper: PMC11936797
Source: Rummagene, which extracts columns of genes from supplementary tables. Genes are given as human symbols even where the study used another organism, and not in the table's order.

Column: Table1.pdf-0-CLDN1
Genes (9): CLDN11, CLDN12, CLDN14, CLDN15, CLDN2, CLDN3, CLDN4, CLDN5, CLDN7

Column: Table1.pdf-0-CLDN16
Genes (8): ABCB1, ABCC1, ABCC4, ABCG2, CLDN19, CLDN20, CLDN22, CLDN23

Column: Table1.pdf-0-SLC47A1
Genes (7): SLC22A8, SLC47A2, SLCO1A2, SLCO2A1, SLCO2B1, SLCO3A1, TTR
